Gene lists read by software from the paper's tables and supplementary files (Rummagene). Names were converted to human gene symbols, whatever the organism studied; row order is not kept.

Genes (8): S1PR2, S1PR1, CD40LG, CXCR5, GPR183, CCR7, SELL, ICOS
Column: ijms-21-08524.nxml--Receptor_Ligand
Caption: of CXCR5, which is essential for Tfh cell homing to the B cell follicle (**Table 1**)  Key Tfh cell receptors and ligandsCCR7CXCR5BCL6IL21ICOS-SH2D1ACD40LGGPR183S1PR1S1PR2SELL

Paper: PMC7696930
